Source: Rummagene, which extracts columns of genes from supplementary tables. Genes are given as human symbols even where the study used another organism, and not in the table's order.

Genes (1723): CEBPB PSMD11 WFDC2 APRT KXD1 ELOC SCARB2 SYPL1 BORCS7 NUDT4 PSMB3 ATP5MK CALCOCO2 MT-ND4L PSMB9 CXCR4 STAU1 HADHB LARP1 ARL1 JUNB VAMP2 CKB VPS29 MPC1 TENT5C MT1F VAMP3 FNIP1 TMBIM1 PKIG FUNDC2 NDUFB7 NFIC ANKRD37 ELOB MAP3K13 MGP ACSM2A SCARB1 DYNLT3 S100A10 LY9 TNFRSF1A GNAS FERMT2 KDELR1 FAM120A AURKAIP1 TMEM176B PNCK PPIB QDPR LTBR PLAUR ALDH1A1 SRSF11 S100A11 MVB12A SDHC SYNE2 PSME2 SUCLG2 TCF4 TRIP10 AK4 RNASE1 RPL28 TIMP3 ESYT2 RAB11B TMEM205 IDH3B ANXA5 ATP5F1B SSU72 MAF ARMC10 PRR13 RER1 SMAP2 BKGD MGAT4A MARCKS SCOC FXYD5 RPL35A APLP2 HLA-E SERPING1 HEXA ANXA1 MDH1 RPS8 NDUFC2 SERPINH1 HSD17B11 UBE2D2 ADM SLC3A1 UQCRQ TNIP1 TOB1 IPO7 SPRY1 SKAP2 RPL21 CCT8 BTF3L4 RTN4 MT-ND4 CA9 OCIAD1 RPL27A WWTR1 GATM SNX6 RACK1 SERINC2 CERS2 AK6 SLC2A3 RPL41 GRINA SUMO2 PSENEN CIB1 TMED7 EMP1 CEBPD IVNS1ABP LGALS3BP ANAPC11 CSNK2B NUDT5 HCFC1R1 NDUFAF2 PSMB2 IFITM1 MYL6B PUF60 DDRGK1 N4BP2L2 TNFAIP2 REXO2 VCL CD27 ATOX1 LUZP1 INTS6 TLN1 NPC2 VAMP8 CD68 UBE2V2 CPE GNB1 PNKD NAPA KRT8 UQCR10 TIPARP STX12 MAFF RAB31 NDUFB5 DEFB1 DNAJC19 WDR83OS GRN MYO6 FEZ2 LTB GLG1 PLSCR1 C11orf96 NUDT14 RASSF4 PSMA5 TXNIP ICAM3 RAB2A CCDC124 ARID5B DYNLRB1 TKT DUT REL CANX RTN3 EPHX1 FLOT1 RAB21 SCP2 TINAGL1 PSMA4 RNF13 PLVAP CCT6A TMEM106B KRT18 MGLL HDDC2 GTF2I CD81 POLR2I EGR1 EIF3I TOB2 YWHAG ARHGEF12 EBNA1BP2 MPLKIP JAG1 PARK7 TMEM141 RPS15 NEDD8 JAK1 UBA2 ISOC2 EIF4A2 PPP2R1A POLR2A COX6B1 IDH3G BLOC1S1 SDHB PDLIM2 ATP1B3 STOM LDHA VPS28 RBM7 NDFIP1 SMIM30 PRMT1 CYTIP SCCPDH DPY30 TCEAL8 CHMP3 PIM2 RABGGTB SSB HDGF HSP90AB1 CD37 IRS2 RPS15A SNX17 PTPA RBIS PFKFB3 AHNAK HYI TBCA TMEM176A MAP1LC3A FXYD2 PAM ATP5MC1 PDZK1 EBPL SOCS1 TCEA3 RPLP1 MYC WDR1 HNRNPM CTNNA1 SRP9 CCL4 STK17B ATP5MJ URM1 NARS1 SDC4 NUCB1 ARL3 UGCG HES4 EPN1 CCDC85B FLT1 ADD1 RARRES2 RNF115 RNASEH2C COX7A1 RRBP1 NDUFB9 CXCL3 MGAT1 IMPA2 NAT8 MYLIP LDHB CRELD2 GPRC5C BNIP3 HSPA1A CLDN4 PSMC1 HINT1 RPS29 TMEM126B MRPS26 TUBA1B SMS ITGB1 CD55 HLA-DMB MTPN GOLGA7 KIF5B HEBP1 SFPQ CREG1 TMBIM6 TMEM165 NENF COX6A1 EHD4 TSPAN4 PFKL POLR2H MT-CO2 GINM1 RHOB PNRC1 PLAAT4 CSRP2 DYNC1LI2 PPP1CA MRPL43 LAMTOR4 EID1 MT-ND1 NFIL3 MT-ND5 LYZ BAX RAB20 PHLDA1 RPL18 SQOR CTDSP1 ARF3 PSMA3 AREG EIF4G1 PSMF1 PSMD8 CLTA GPX3 RPS4X MRPL33 EGLN1 TMEM208 TMEM91 SLC25A4 CD46 GTF2H5 CREBRF MAP1B MRPL12 PPP2CB TGIF1 GPAA1 SLIRP PFDN2 CTBP2 COMT LSM3 STAT3 NDUFA10 NUDT16 NMB PSMD12 AGPAT2 COMMD1 RPL30 TIMMDC1 FOS ANP32A ERGIC1 ATP5F1D DHRS4L2 STK4 NDUFV3 CISD3 GBP1 ITM2C TOP1 EPAS1 NUDT3 CXCL2 ABL2 MRFAP1 CUEDC2 GAMT MPV17 ABHD14B IER2 ID3 PRDX2 MYL12B ENY2 COA6 MICOS13 SAR1A HLA-DPB1 CRIP2 PPDPF CHCHD10 COA3 JOSD2 PKM MT1E SET UQCRC2 ILF2 HLA-B RNH1 CAVIN3 CXCL8 IGBP1 RRAGA MRPL21 TIMM8B UBL5 NDUFB11 MT1A TTC1 SBDS ALDOA RPL13 CHD4 RPL4 STK25 ACTA2 DGCR6L NDUFA2 EDNRB MKNK2 CALU SMCO4 TMEM59 ARPC1B RPL26L1 MAGED2 B2M CTNNB1 SNX10 VMP1 CAMK2N1 CAT CLTB C1orf54 CORO1A PSMB1 UBR4 NBDY CDKN1A ETFA ZNF428 SERPINA1 IFI6 NDUFB8 SLC25A3 LYPLAL1 ATP13A3 HIBADH CZIB PDE4B NDUFS6 NFIA CWC15 PPT1 PIGP NDUFC1 POLR2L RPS12 NUPR1 GSTA1 IGFBP7 C5orf15 ARRDC2 DUSP2 PHYH ATP6AP1 CXCL14 FNIP2 STUB1 EHD2 PSMB7 PLEKHA1 TPD52 CTSA AP1S1 LAMTOR1 MAP2K1 RRAS TMEM37 ZNF24 BAD SEC61G C5orf24 ACO2 OSBPL1A PMP22 DUSP6 MIDN RPS27L SMIM26 GHITM CMBL FKBP5 VPS37B ARPC5 ID2 AHCYL1 NDUFB2 NFE2L2 ERH NDUFB1 ATF3 COL4A2 RPS27 MRPL57 QKI ASAH1 ZDHHC4 IDH2 COX20 CTSL CCL2 MTCH2 COPRS MRPL32 FAM133B OS9 GABARAPL1 GNG7 SMPDL3A TMEM123 TAP1 MACROH2A1 MRPL40 GADD45GIP1 TCN2 NASP TMEM219 GPX1 MCTS1 NDUFA5 NHERF1 CSRNP1 MRPL11 FOXO3 COPS2 ATRAID ELF3 GET1 SUMO3 SSR4 DYNLT1 CIMAP1B EGFR APP CCL3 COX7A2L CTSC ACOT13 TAPBP POLR2E COX11 PDHB TECR NPDC1 UBXN6 LARP7 TSPAN12 FTH1 ICAM1 COPS8 NECTIN2 RPL18A ATP5F1A MRPS23 FABP5 FKBP1A SHMT2 MXI1 NUDCD2 BBOX1 TPP1 VCAM1 TMBIM4 RPS2 C1QBP RNF5 TRAM1 ARHGDIA RRAD FAM174A CPM RPS6 SNRPG TM9SF3 RNASET2 DERA NAXE RAB1A ACADM PLIN2 NDUFS5 C1orf122 MORN2 SOD2 H2AZ1 RGS5 PTTG1IP MORF4L1 FHL1 ASPH SIVA1 DNPH1 TRIM56 ABI2 VDAC2 LAMB2 ZBTB20 ETS1 P4HA1 CYB5A NDUFS7 MCAM MZB1 BCAM MRPL24 SUMO1 CAMLG NQO2 ISG20 SMIM15 ALDH2 HSBP1 DERL3 GEM MRPS21 RIDA CAP1 GNS DAB2 TIMM13 TUBA4A AQP1 RTF1 H1-2 UTRN NDUFS2 PPIA GNG11 PDIA3 S100A13 NEDD9 ATP5PB ACP1 TAX1BP1 RAB7A ATP6V0E1 SYNPO ZFP36L2 COA4 GSTA2 GOLIM4 CES2 BHMT2 MT-ND2 SKIC8 MSRB2 SPATS2L MRPL13 HILPDA IFI27 CD164 HLA-DMA AFF4 ACTR2 GTF2A2 IGFBP3 BLVRB YPEL5 TEX264 ANKRD28 TGFBR2 HBEGF MT2A FSTL1 METTL5 PPIC EFEMP2 CLIC4 MMP24OS CAPNS1 MLF2 PCBD1 ABHD12 LSP1 KPNB1 TPM1 RHOA MZT2A RSRC2 MRPL34 MMADHC ALDH9A1 SDHD NPTN NPM1 HTATIP2 EFNA1 BCKDK NTPCR PABPN1 COX14 ACTR10 MCRIP1 RAC2 SRSF4 SH3BP5 RHOH TNFSF10 H4C3 BDH2 GET3 CCPG1 ZFP36L1 OAT PSMD4 PPA1 HYAL2 SNRPD3 HNRNPF CRIM1 TMCO1 SERINC1 CREM MARCKSL1 AQP3 YWHAB DYNC1I2 GDF15 LIPA ZNF207 RCAN1 DNAJB1 PGF ATP1B1 MRPS5 COX6C SH3YL1 SLC39A14 CTSZ SELENOK PPP1R7 AKR7A2 ADIRF AKR1C3 TOMM20 CD320 YWHAH LY6E RND3 TNFRSF10D BRI3 FOSB LAMTOR2 SOCS3 COX5B AHCY PTEN SNRPE HAT1 LPP RPL15 PYURF NAA20 GBP2 SOD3 NINJ1 KRTCAP2 ATP6V1E1 LPCAT1 SNX3 RPL35 OCIAD2 TIMP2 S100A6 WDR13 ANKRD10 GADD45A BHMT COPS6 KGD4 MYO1C YBX3 PRDX1 XRN2 EIF4A1 PFN1 ATP6V1F TUBB4B TUFM SPTBN1 XRCC6 GNL1 ESAM DSTN PRDX5 HNRNPK RTRAF HSPA9 SELENOH WTAP TACC1 UGP2 GAPDH GNB2 UPP1 CYB5R3 CNIH4 PDCD5 GRHPR UQCRFS1 INSR DARS1 CCL4L2 ETHE1 CBX3 CA12 TPM3 ZBED11 GSTO1 POLR2J PPP1R12A RPL14 FUS C1D CX3CL1 NDUFA6 CD48 CD99 EIF4EBP1 KDSR FLNA PGK1 RAB10 CALR RBPJ HERPUD1 NDUFV1 ZBTB38 RAB11A PSME1 LUC7L3 PMVK BCAP29 SYF2 ADH5 UCP2 PDAP1 SH3BGRL TMEM109 PTMS COX7C AP2S1 NDUFB10 RETREG1 HLA-A SLC25A5 HNRNPH3 CTNND1 COX5A SHISA5 SLC37A4 DUSP1 EGFL7 UGT2B7 ECHS1 CHCHD5 TMEM87A MRPL20 SERP1 ASL NDUFB6 PFKP RBBP6 TRAPPC4 GPX4 PSMA7 SEC31A EIF5A ARF1 UBE2D3 COL18A1 PIM3 G3BP1 DNAJC15 SELENOP MLEC CD59 GPI CSNK1A1 CCDC47 DCXR PGRMC2 CAST LTAP1 BAG3 TRIP6 SUCLG1 BEX3 FNBP1 MYL6 RPS18 TMEM14A SPCS3 ARIH1 MALSU1 PDZK1IP1 DMAC1 AKR1B1 CMC1 ARF4 PCBP1 HIGD2A ATP6V1D P3H2 VWF ATP6AP2 LAMTOR5 MTX2 IER3 RTL8C ZNF22 PABPC1 BTF3 ECH1 INSIG1 ALOX5AP SRRM2 EPS8 TGOLN2 EMP2 MACF1 HEXIM1 HMOX2 TNS1 KHK IGFBP4 MKKS ADGRG1 RGS1 MAP4 CALM3 UQCR11 PGAM1 METTL9 LIMA1 CHP1 COMMD4 UBE2K PRKAR1A FBXO17 GNAI3 PFDN1 SEC11A HLA-DRB1 DCTN2 CALM2 HINT2 ATP11A DDT EMC4 GUK1 TPI1 ERP44 NONO SLC25A37 CFAP68 MRPS14 B4GALT1 TMEM14C CYC1 LSM4 SIGIRR ADAMTS1 MORF4L2 UQCC3 POLDIP2 GLUD1 JMJD1C P4HA2 MOCS2 SLC16A3 PAIP2 ISG15 ENO1 SMIM7 PLPP1 EDF1 INSIG2 VCP RBM47 PHF14 KLF4 AKR1A1 CDC42 CDIPT PPP1R15A LAMP2 BRK1 SAP18 FABP7 HNRNPDL CD79A HSPA5 SEC14L1 TPMT MRPL14 PHB1 NDUFA11 CDC50A CAMTA1 RPL32 SORBS2 TMEM230 SF3B6 ZNF622 PTS GAS6 NCOA7 DEGS1 IFI16 MRPL55 EIF4EBP2 SPARC KIAA1191 RNF7 RPL27 KHDRBS1 BUD31 ILK CBR1 DDX5 MRPL51 MT-CO1 BCAP31 PEA15 TMEM9 CDK2AP2 NAMPT CSNK1E COX7B GSTK1 KTN1 MEA1 EIF1AX ACAT1 RPL29 MAFB RTL8A DBI PGLS C11orf58 MT-CO3 NFIB TMED9 MT-ND3 BANF1 NDUFA12 PTGR1 C3 ATP5PO CFDP1 KLHDC2 ZNF331 RPLP2 RAB13 ZYX RBMS1 MSN TRMT112 GABARAPL2 APEX1 PRDX6 SLC38A2 ZFAND5 RPL36AL CD53 PDK4 STX4 TLE5 HSP90B1 H3-3A RAD23A TUBB SNRPB2 SMIM24 NDUFB4 HMGN3 TGM2 BUD23 ENPEP SMIM19 DUSP23 PHLDA2 PGRMC1 COX7A2 PSMC2 POMP ESD NT5C HLA-C ETS2 COTL1 GSDMD HIBCH TBCB TXNDC17 SDC2 RBCK1 CHCHD2 RAB6A ARL2 GANAB MRPL28 HMGN2 CAV2 PHB2 APOC1 MTLN RPS20 HSPA1B SMIM3 FAU RPA3 METTL26 OAZ2 GLUL STARD3NL IL6ST CYBA ST13 LAMP1 ATP5PF EIF4G2 SRSF3 SLC39A1 SNF8 A2M PTBP1 LGALS2 KLF9 BIRC3 RPL19 RALB SSR1 RAB5C PSMC6 POLR2F SGK1 GLS LSM5 CLEC2B ADD3 PSMA1 EVI2B PURA ATP5MC3 METAP2 PCF11 CAPZB RPS3 SREK1 SKP1 MIF PIN1 ANXA2 TGFBI MGST1 LMAN2 CNPY2 HMG20B IFRD1 HNRNPA2B1 SOX4 FAM50A SAP30 PSMC5 ANAPC13 EIF3K DPM3 EIF3B TMED10 CCN1 BOLA3 CARD16 TM9SF2 AIMP1 VAMP5 TMSB10 TCEAL4 ANG EMC2 PDLIM5 S100A16 FAM162A CAPZA2 BCL7B AGRN HMOX1 CFLAR PRDX3 VDAC1 RPSA TOMM7 LGALS3 NUCKS1 SOD1 SELENOW PTGES3 HEBP2 BRD2 GNG5 REEP3 CALD1 WSB1 CTSD NDUFAB1 PHPT1 MRPS33 FGFR1 FTL NDUFA13 ARPC1A PELO PSMG2 RPN2 SLC25A11 RPS17 NDUFV2 PFDN4 ARL5B MXRA7 THBS1 PLAAT3 ZCRB1 NAA38 VWA1 DHRS3 RPL17 ETFB RPL34 ATP6V0D1 CIAO2B PINK1 PSMD3 PCBP2 PLEKHB2 SAMSN1 GLRX SRRM1 ACTB CCT5 HSPB8 HLA-DQB1 HLA-DPA1 TIMP1 CHURC1 ATP5F1C SERPINB6 HSPG2 HEXB UBC NFE2L1 MT-ATP6 SREK1IP1 MYL9 DAD1 SUMF2 AIDA YWHAE CHMP1B SHC1 C12orf57 EEF1B2 SAT2 CD24 RBP7 RHOC ARRDC3 SRI ARF5 SPG21 RPL26 FKBP8 LRRC41 FDPS JCHAIN RGS2 ACTG1 DEPP1 DYNLL1 TM4SF1 IFITM2 MRPL3 HSPB1 CLU ATP1A1 SMCHD1 UQCRC1 MPST CYTH2 PRRC2C PIN4 KLF2 UFD1 RB1 GNAQ PHIP CISD1 PPA2 CRYL1 DPYSL2 LEPROT KLF7 CD83 YIPF3 CD52 IQGAP1 FOSL2 VKORC1 PPFIBP1 MRPS18B PSMB6 PDHA1 SCPEP1 ARLN CCNI RSRP1 CFL1 CTSB MESD RPS25 CARHSP1 RALBP1 ARHGAP29 ITGA6 DDIT3 SLC3A2 OAZ1 KLF10 AK3 CD9 NDRG1 GSTP1 PPP1R10 TES ECHDC2 TCEAL9 UQCRB TSC22D1 RBX1 AAK1 COXFA4 IRF1 NRP1 HNRNPA1 MYH9 RNF213 UBXN4 HES1 TFPI ID1 ACSL1 PSMC3 PDCD6 CLPP CXCL16 SRP14 FAAP20 NCKAP1 NOL3 P4HB NME3 COX8A SERF2 GPSM3 DNAJB4 VAT1 NME4 WAC UACA PDIA6 CPQ HLA-DRA PLOD2 LAPTM4A GADD45B MICOS10 QTRT1 ANXA4 PLK2 OSTC CSRP1 HNRNPD LIMS1 ACTN1 G0S2 NDUFS8 TSPAN3 TMEM18 CNN3 LGMN SAP30BP TMOD3 AP2M1 GSN NDUFB3 RPL11 SPTAN1 EMC7 MRPL4 ACADVL ENG TUBA1C PEBP1 ITM2B EIF4A3 RPS11 FAHD1 CHMP2A CALM1 OPTN PON2 SEC11C PRSS23 FKBP11 EIF6 ARHGDIB CPNE3 DDX3X CD44 MGST2 MAP1LC3B SCAND1 MXD4 H2AJ TMEM38B CFAP36 TMEM179B PA2G4 FN1 LACTB C1QA TSPAN14 ZNHIT1 PSMB8 NDUFS4 ACAA1 SDHA MDH2 IL2RG VPS26A ACAA2 ITGA1 DLD AIG1 NDUFA1 CCDC107 CTTN FAM53C RPL23A GGCT SSNA1 SPTSSA AK2 SPAG9 CRYZ PRELID1 SPARCL1 APMAP HAGH RHEB COX17 ZC3H12A CCNL1 AKAP12 SELENOM SPINT2 CAVIN1 NR2F2 CD63 EI24 PMF1 NNMT IFNGR1 CAPN2 DAZAP2 IAH1 PSMB5 ATP5PD CYSTM1 BOD1 AAMDC MTCH1 BST2 MYL12A NDUFS3 XRCC5 TSPO COL6A2 VEGFA UFC1 GOLM2 TPRKB TRAPPC2L CNDP2 FBXL5 RAN COPS9 TXN ECI2 PHC2 LAP3 PLPP5 CAV1 CRK IL32 MT1X CLTC PLD3 COL4A1 ITGAV ADI1 CHID1 C1QB NIT2 ERRFI1 TSC22D3 YME1L1 RDX S100A1 UBE2E3 UBE2S NSRP1 IFI35 TSEN34 TXNDC12 RSU1 C6orf62 MAT2A PEPD ATP6V1B2 KDELR2 RBPMS ACLY NME1 PSIP1 ARL5A IL13RA1 HNRNPH2 ATP5IF1 RAB18 PTPN12 TNFRSF12A APOE IFITM3 NOP10 SERTAD1 EIF1AY PDLIM1 TM7SF3 GTF3C6 NDUFA8 MTDH ZBTB16 CD69 SNRPF TMEM50A IFT25 ID4 SSBP1 EGLN3 ARL6IP4 ATP5ME ATP5MC2 PECAM1 JUN ROMO1 NET1 HNRNPA3 SGCB WASF2 IKBIP DECR1 TAX1BP3 IGFBP5 CRTAP ATP2A2 ACSL3 PSMA2 STRAP YWHAQ CTSH HNRNPU PMEPA1 HLA-F EIF4H GNAI2 CD151 DCTN3 PTP4A2 SAFB2 RNF187 SPP1 FKBP3 COA5 CCND1 UBE2M HNMT HSD17B10 CLTRN PPCS HTRA1 RBM3 IER3IP1 PSAP PAIP1 NPTX2 RANBP1 C12orf75 CLIC1 PSMC4 HIPK2 LRPAP1 MRPL17 MPC2 STING1 DYNC2I1 PTOV1 C19orf53 KLF6 CTSF CHD9 SLC6A8 UBE2L3 REEP5 MGST3 VIM ANGPTL4 ITFG1 RAMP2 FIS1 ZFP36 ARL6IP1 SRGN HMGB1 ROCK1 MEF2A MVP CETN2 RAC1 LITAF HPCAL1 CRYAB PER1 LGALS1 NDUFA3 BSG STOML2 PLP2 AAMP RNF181 MRPL27 PICALM PLPP3 LAPTM5 BPTF CDC37 ACTN4 MRPL36 COXFA4L2 GCSH DCTN6 ITGB1BP1 VAPA MZT2B FCGRT ATP5MF EWSR1 NHP2 ECI1 APOLD1 MTIF3 RPL13A CCNG1 PRXL2A MRPL22 RCN1 SDF4 CHMP5 RBP5 RPL10 TPM2 NHERF2 TXN2 ITPA MT-CYB
Column: 12885_2025_13923_MOESM7_ESM.csv--gene

Genes (5): MZB1 FKBP11 ALOX5AP SSR4 ISG20
Column: 12885_2025_13923_MOESM8_ESM.csv--Tag

Paper: PMC11951520
